Gene lists read by software from the paper's tables and supplementary files (Rummagene). Names were converted to human gene symbols, whatever the organism studied; row order is not kept.

Genes (447): A4GALT, ABI3, ACAN, ACE, ACSM5, ACTA1, ADAM23, ADAMDEC1, ADAMTS14, ADAMTS2, ADCY2, ADGRG6, AGPAT4, AIF1, AIM2, ANPEP, AOAH, APBB1IP, APLNR, APOBR, APOL1, APOL3, APOL4, APOL6, AQP1, AQP3, ARC, ARHGAP9, ARL11, ARMC9, ASCL2, B2M, B4GALNT1, BATF, BATF3, BCAT1, BCL11B, BCL3, BIN2, BTN3A3, C16orf54, C1QA, C1QB, C1QC, C1S, C3AR1, C4B, CASP1, CASP10, CCL18, CCL24, CCL3, CCL4, CCL4L2, CCL5, CCR1, CCR2, CCR5, CCRL2, CD163L1, CD180, CD2, CD209, CD247, CD27, CD300A, CD300C, CD300LF, CD38, CD3D, CD3E, CD3G, CD5, CD52, CD53, CD6, CD69, CD7, CD70, CD74, CD84, CD86, CD8A, CD8B, CD93, CD96, CELF2, CENPVL3, CFAP45, CHAC1, CHST15, CIITA, CLEC10A, CLEC4A, CLEC4G, CNTNAP1, COL12A1, COL22A1, COL5A1, CORO1A, COX4I2, COX7A1, CRIP1, CRTAM, CSF2RB, CSF3R, CST7, CTF1, CTSS, CTSW, CXCL10, CXCL11, CXCL9, CXCR3, CXCR6, CYP2S1, CYSLTR2, CYTH4, CYTIP, DERL3, DLL4, DMRT2, DNASE1L3, DOCK4, DOK2, DPYD, EBI3, EGR2, EMB, ENTPD1, EOMES, EPSTI1, ETV7, EVI2B, F2RL3, FASLG, FATE1, FBXL7, FCER1G, FCGR1A, FCRL3, FCRL6, FFAR3, FGD2, FGR, FLI1, FN1, FOXD2, FOXF1, FOXL1, FOXS1, FPR3, G0S2, GAB3, GATA3, GATA6, GBP1, GBP2, GBP4, GBP5, GEM, GIMAP1, GIMAP4, GIMAP5, GIMAP6, GIMAP7, GIMAP8, GJA5, GLI2, GLRX, GMFG, GPBAR1, GPC4, GPR174, GPR18, GPR27, GPR65, GPR68, GRAP2, GRIN2A, GSTA3, GSTO2, GZMA, GZMB, GZMH, GZMK, HAVCR2, HCK, HCLS1, HK3, HMOX1, HPSE, HSH2D, HTR2B, IBSP, ICAM3, IDO1, IFNG, IGFBP4, IKZF1, IKZF3, IL10RA, IL12RB1, IL12RB2, IL15RA, IL18, IL18BP, IL1R2, IL21R, IL2RB, IL2RG, IL32, IL4I1, IRF1, IRF5, IRF8, ISG20, ITGA4, ITGA5, ITGAL, JAML, JCHAIN, KCNK6, KCNMB1, KCNMB4, KCNS3, KCTD17, KLK13, KREMEN2, LAG3, LAIR1, LAPTM5, LAT2, LAX1, LCK, LCP1, LCP2, LEF1, LEKR1, LFNG, LIF, LILRA5, LILRA6, LILRB2, LILRB3, LILRB5, LINGO2, LOXL3, LRRC25, LRRN3, LST1, LTA, LTB, LYZ, MAFB, MALL, MAN1C1, MDGA1, ME1, MEI1, MFNG, MGLL, MILR1, MLIP, MMP1, MMP2, MPEG1, MRC2, MS4A6A, MSR1, MSX1, MTUS1, MYO1F, MYO1G, MZB1, NCF1, NCF4, NCKAP1L, NCR3, NEDD9, NFAM1, NFATC2, NFATC4, NINJ2, NIPSNAP3B, NKG7, NLRC5, NOD2, NPTX1, NR6A1, NT5E, NUAK2, OR2I1, OTULINL, P2RY10, P2RY6, P2RY8, PANX2, PARP8, PARVG, PATL2, PCED1B, PDCD1, PDE3A, PDLIM4, PEAK3, PECAM1, PIK3CG, PIM2, PLA2G7, PLAU, PLEK, POU2AF1, PPM1K, PPP1R3C, PRDM1, PRF1, PRR5L, PRRX1, PSMB8, PSMB9, PSTPIP1, PTGER4, PTGIR, PTPN22, PTPN6, PTPN7, PTPRC, PTPRE, RAB31, RAC2, RAPGEF3, RASAL3, RASGRP2, RASL11B, RASSF5, RCSD1, RFTN1, RHBDL2, RHOH, RNASE6, RNF43, S100A3, S100A4, S100A9, S1PR4, S1PR5, SAMSN1, SASH3, SCIMP, SDC2, SDS, SEC24D, SECTM1, SEL1L3, SELPLG, SERPINB8, SERPINB9, SERPINE1, SETBP1, SH2D1A, SH2D3C, SIGLEC1, SIGLEC10, SIGLEC12, SIGLEC7, SIGLEC8, SIGLEC9, SIRPG, SIT1, SKAP1, SLA, SLA2, SLAMF1, SLAMF6, SLAMF8, SLC16A6, SLC25A21, SLC38A5, SLC3A1, SLC44A3, SLC47A1, SLC7A7, SLFN11, SLIT1, SOWAHD, SP140, SPHK1, SPIB, SPN, SQOR, ST8SIA1, ST8SIA2, ST8SIA4, STK17B, SUCNR1, SULF2, TAGAP, TAP1, TBC1D10C, TBX21, TBXAS1, TESPA1, THBS2, THEMIS2, TIGIT, TIPE2, TLR8, TMEM150B, TMEM255B, TMEM273, TMIGD3, TMSB4X, TNFAIP2, TNFAIP8, TNFRSF11B, TNFRSF18, TNFRSF1B, TNFRSF9, TNFSF13B, TOX2, TRAF3IP3, TRAT1, TRIM69, TSC22D3, TYMP, TYROBP, UBASH3A, UBD, UCP2, VAV1, VCAN, VSIR, WARS1, WAS, WIPF1, WNK4, XCL1, ZAP70, ZBED2, ZBP1, ZNF208, ZNF229, ZNF415, ZNF667, ZNF676, ZNF683
Column: Table_3.xlsx-Sheet1-gene
Caption: regression analysis showed 450 genes potentially prognostic of survival in patients with UM ( **Table S3**)  Click here for additional data file

Paper: PMC8914230
